Source: Rummagene, which extracts columns of genes from supplementary tables. Genes are given as human symbols even where the study used another organism, and not in the table's order.

Genes (56): ADA, ATP7B, BCAS1, BCL2L1, BRCA2, CCN4, CCN5, CDX2, CSE1L, CYP24A1, DACH1, DNMT3B, E2F1, EEF1A2, EIF3E, EPSTI1, EYA1, FBXO25, FLT1, FLT3, FOXO1, GATA5, GNAS, HCK, ID1, JAG1, KCNK9, KCNQ2, MAPRE1, MMP9, MOS, MYBL2, MYC, NFATC2, NNAT, OPRL1, PCNA, PSPC1, PTK2, PTP4A3, PTPN1, RAD54B, RASL11A, RB1, REM1, SRC, STX16, THBD, TNFRSF6B, TOP1, TPD52, TPX2, UCKL1, ZCCHC3, ZMYM2, ZNF217
Column: 428_2009_Article_814.nxml--Gene
Caption: Gains of genes on chromosome 8q were observed in 9.5%–7**3**  A detailed overview of the frequencies of DNA copy number gains per gene, determined by MLPA analysis and mean DNA copy number ratio and range, per tumor group, i.e., lymph node-positive versus lymph node-negative gastric adenocarcinomas and intestinal- versus diffuse- versus mixed-type gastric carcinomasFBXO25MOSEYA1TPD52RAD54BEIF3S6MYCWISP1KCNK9PTK2PTP4A3PSPC1ZNF198RASL11ACDX2FLT3FLT1BRCA2FOXO1AEPSTI1RB1ATP7BDACHZCCHC3PCNAJAG1THBDKIAA0980REM1BCL2L1ID1TPX2HCKDNMT3BMAPRE1E2F1SRCNNATTOP1MYBL2ADAWISP2MMP9CSE1LPTPN1NFATC2ZNF217BCAS1CYP24A1STX16GNASEEF1A2TNFRSF6BKCNQ2GATA5FLJ20517UCKL1OPRL1

Paper: PMC2744787
